Paper: PMC4557132
Gene lists read by software from the paper's tables and supplementary files (Rummagene). Names were converted to human gene symbols, whatever the organism studied; row order is not kept.

Column: ncomms8502-s7.xlsx-SD7_eQTLs-Unnamed_6
Caption: Supplementary Data 6eQTLs for the four genomewide significant loci from SCANdb (www.scandb.org)
Genes (5): ARL6IP6 CCDC69 MRGBP NMUR1 AGPAT2

Column: ncomms8502-s12.xlsx-Assays_orig-Unnamed_2
Caption: Supplementary Data 11Assays Used to Measure Hormone Levels
Genes (5): TBXT BRD2 SHBG SULT2A1 PLOD1
